Paper: PMC4858149
Source: Rummagene, which extracts columns of genes from supplementary tables. Genes are given as human symbols even where the study used another organism, and not in the table's order.

Column: pone.0154957.s001.xlsx-secretoma-Unnamed_2
Caption: PermPDL cells. Of the 456 total proteins, 16 (3.5%) proteins were significantly differentially expressed (**S1 table**)  Spectrum count report and statisctical results of all identified proteins per sample (n = 3 DecPDL and n = 3 PermPDL).Fold change and p-values defined by the beta-binomial test are shown.(XLSX)  Click here for additional data file
Genes (446): BTD, COL7A1, GBA1, HSPD1, PGAM1, LDHB, CAPG, KYNU, AK1, CTSD, RPS12, CPQ, CHID1, ENO1, CST3, CCT8, CTSL, GPI, TNC, HSPE1, TXNRD1, SH3BGRL3, PEBP1, SMPD1, WDR1, EHD1, CSRP1, PAMR1, H2BC12, MT1G, EMILIN1, YWHAQ, OMD, GPNMB, HSPA8, SGCE, DYNC1I2, CRIP1, RNH1, PCBP2, TNFRSF11B, P4HB, PTPRK, DTD1, IQGAP1, HNRNPDL, GNS, COPE, PSAT1, MAGT1, PRCP, VIM, MT2A, GSTP1, DCN, LMNA, CTSK, MYL6, TAGLN2, CTSC, MTPN, ENO2, ADM, PCBP1, SERPINB8, PAPPA, C1RL, DPP7, GSN, HNRNPK, MMP14, VCL, NUCB1, OAF, SOD1, VCAN, GRN, AARS1, CAPZB, ATP6AP1, LGALS3BP, PLBD2, SERPINH1, CTSA, DYNC1H1, CORO1C, PYGB, LOXL2, RCN3, CDH13, EEF1A1, COL6A1, PDIA3, GAS6, IGFBP4, MAN2B1, PEA15, ARPC3, MMS19, FBLN1, HNRNPA2B1, CLEC11A, RPS5, FBN2, PENK, PARK7, PLTP, SIAE, SERPINE2, NNMT, NPTX1, PGK1, HSPA13, PSMB1, APLP2, API5, LIPA, CNPY2, HSPA6, PSG4, AHSG, LAMB2, FUCA2, NTSR2, NAGA, GSS, MFAP2, COPG1, COL1A2, VASN, RNPEP, NPC2, APP, DDB1, TIMP2, HEXA, AXL, RGMB, QPCT, LOX, PABPC1, MINPP1, HAPLN1, FKBP10, BCAT1, GM2A, FAM20C, FSCN1, RTN4, GGH, SPOCK1, CCN2, FLNA, SDF4, HSPG2, TGFBR3, PFN1, ACTB, MXRA8, NPEPPS, ENPP2, CALD1, MMP2, LRP1, SPTAN1, NAGLU, LAMA2, RSU1, RNASET2, PTPA, COL5A1, VASP, ITGBL1, COL15A1, SLC3A2, RPS10, CFL2, TPP1, COL1A1, CHD6, TPM2, OLFML3, KPNA4, VAT1, FSTL1, EZR, NME2, FLNB, S100A16, RBM3, ACTR3, UBA1, EXT1, MFAP4, PLOD2, S100A4, NID1, S100A11, KPNB1, OTUB1, ZNF780A, CDH6, GSTO1, COL5A2, CLIC4, ALDOC, FERMT2, CAP1, PLIN3, COL6A3, SCRN1, TUBB, DAG1, CFB, FUCA1, CALU, HTRA1, BMP1, MAP1B, DST, ALCAM, CTSZ, LIMCH1, TWSG1, GLB1, FUS, MDH2, TIMP1, ADSS2, VRTN, FLNC, COL3A1, CCBE1, COL4A2, CD248, LASP1, ACTN1, ARHGDIA, OLA1, TPI1, STC2, CCT5, PEPD, PSMA7, APEX1, DKK3, ANXA2, SVEP1, PGM2, FST, CFH, GAPDH, THBS2, SPON2, ZYX, RAD23B, XPO1, ARSA, FAM3C, TUBA1B, PTGR1, FKBP7, PROS1, PLOD1, NEO1, FN1, PTX3, CBLN2, MYDGF, SPARC, CFL1, SSC5D, GPC1, MAN2A1, TPT1, YWHAG, PXDN, EIF4A1, MYH9, STMN1, PRDX2, MRC2, HSPB1, MANBA, AKR1A1, MAN2B2, C1R, CD14, IGF2, CSF1, TPST1, MASP1, ANXA1, ACLY, OLFML2B, PPP2R1A, CLU, PDGFD, TXNDC5, LDHAL6B, YWHAB, COL18A1, NIBAN2, TGFBI, CORO1B, LUM, PSAP, KRT1, TLN1, CLIC1, PLEC, PODN, AGT, TXN, DPY30, IGFBP6, CALR, LAMA4, GALNT2, AHNAK, FBLN5, NUCB2, TPM4, ADAM9, TAGLN, GALNS, COL12A1, HYOU1, CCN1, COL6A2, GDI2, YWHAZ, PLS3, TUBA1C, NRP1, LAMB1, CD109, PKM, YBX1, MAN1A1, TWF2, ADAMTS2, MAPK1, XRCC6, HEXB, C1S, CLTC, ACAT2, YWHAH, TKT, YWHAE, PLOD3, MARCKS, IGFBP7, GREM1, SERPINF1, PSMA2, MAP4, CLN5, LTBP2, PAFAH1B2, LAP3, HBD, ASAH1, IPO5, CARS1, PCOLCE, IGFBP5, MMP1, AEBP1, ESD, HSPA4, GNPTG, CLSTN1, SERPINE1, SERPINB6, POSTN, ECM1, STX3, PDIA6, SPTBN1, ALDOA, ALB, B2M, DPYSL2, LAMC1, CAPN2, EDIL3, LGALS1, MXRA5, CDV3, ENO3, ACAN, EFEMP2, VTN, PPIB, SCPEP1, ACTC1, CTSB, WARS1, EEF1G, LHPP, PGD, ABI3BP, FASN, MSN, JAG1, PPP1R12A, B4GALT1, ACTN4, BGN, COL16A1, HSPA5, PLAU, BASP1, SRPX, P3H1, LDHA, DNASE2, LTBP1, EIF5A, PSME2, VCP, EEF2, QSOX1, CPE, PCDH18, THBS1, COTL1, FBN1, RDX, CANT1, CAMSAP2, MFGE8, ITFG1, H2AC4, ACTR1A, CMPK1, TPM3, PPIA, RCN1, GDI1, PTGDS, CSPG4, ANGPTL2, IGFBP2
